Paper: PMC6372003
Source: Rummagene, which extracts columns of genes from supplementary tables. Genes are given as human symbols even where the study used another organism, and not in the table's order.

Column: main.nxml--Gene_Symbol
Caption: and more specifically dysregulation of the mitochondrial electron transport chain and glycolysis. Table 5, **Table 6**  Transcripts involved in glycolysis that are dysregulated in IGF1R impaired astrocytes. Fold change (FC) and p-values are also shownENO1ENO1-ASENO2PDK3PGAM2SLC16A3TPI1
Genes (33): ARG2, ATP5F1C, ETFA, GOLPH3, MGST1, MMADHC, MRPL3, MRPL32, MRPL46, MRPS18A, NDUFA1, NDUFA2, NDUFAB1, NDUFB3, NDUFB6, NLN, NMNAT3, OGDHL, PDK3, PMPCB, PPP2R2B, PRDX3, ROMO1, SDHB, SFXN4, SLC25A14, SSBP1, SUCLA2, TIMM9, TOMM6, TXNDC12, UQCRB, YME1L1

Column: main.nxml--Gene_symbol
Genes (6): ENO1, ENO2, PDK3, PGAM2, SLC16A3, TPI1
